Paper: PMC9941065 (part 1 of 2)
Gene lists read by software from the paper's tables and supplementary files (Rummagene). Names were converted to human gene symbols, whatever the organism studied; row order is not kept.

Column: mmc2.xlsx-Structure_forming-Table_S1_Mass-spectrometry_proteome_related_to_Figure_3
Caption: (Figure S4A). The CMX proteome was grouped based on the biological function of proteins (**Table S1**)  Table S1. Mass-spec proteome category, related to Figure 3
Genes (987): ABLIM1 ACAP2 ACTB ACTBL2 ACTC1 ACTG1 ACTL6A ACTN1 ACTN2 ACTN4 ACTR1A ACTR2 ACTR3 ACTR5 ACTR6 ACTR8 ADD1 ADD3 ADGRG1 ADGRG6 ADRM1 AGAP1 AGAP3 AHNAK AHNAK2 AJUBA ALCAM ANK2 ANK3 ANKFY1 ANKLE2 ANKMY2 ANKRD11 ANKRD12 ANKRD17 ANKRD20A1 ANKRD27 ANKRD28 ANKZF1 ANLN ANXA1 ANXA11 ANXA13 ANXA2 ANXA3 ANXA4 ANXA5 ANXA6 ANXA7 ANXA9 APBB2 APC APLP2 APP ARCN1 ARFGEF3 ARGLU1 ARHGAP45 ARMC1 ARMC10 ARMC6 ARMC8 ARMC9 ARMCX3 ARPC1A ARPC1B ARPC2 ARPC3 ARPC4 ARPC5 ARPC5L ARPIN ARVCF ASAP2 ATAD1 ATAD2 ATAD3A ATAD3B ATAD5 ATL2 ATL3 ATP5MK BAIAP2 BAIAP2L1 BAIAP2L2 BANF1 BCAM BICD1 BIN1 BLOC1S2 BLOC1S3 BMS1 BOLA2B BORCS6 BRIX1 BRWD1 BSG C1QBP C3 CADM1 CADM4 CAP1 CAP2 CAPG CAPZA1 CAPZA2 CAPZB CAV1 CDC42SE2 CDC50A CDC50B CDCP1 CDH1 CDH13 CDH3 CDPF1 CDR2 CDT1 CEMIP2 CENPB CENPC CENPE CENPF CEP112 CEP128 CEP131 CEP152 CEP170 CEP170B CEP192 CEP250 CEP290 CEP350 CEP41 CEP44 CEP55 CEP76 CERT1 CETN2 CETN3 CFAP20 CFAP57 CFAP61 CFAP97 CFL1 CFL2 CGN CHAF1A CHAF1B CHIC2 CHORDC1 CHRAC1 CIAO1 CISD1 CISD2 CKAP2 CKAP2L CKAP4 CKAP5 CLASP1 CLASP2 CLDN2 CLDN3 CLDN4 CLDN7 CLDND1 CLIP1 CLIP2 CLPTM1 CLUH CMC1 CMC2 CMTM4 CMTM6 CMTM7 CNKSR2 CNN2 CNN3 CNTNAP1 CNTNAP4 COBL COBLL1 COG1 COG2 COG3 COG5 COG6 COIL COL6A1 COPB2 COPE COPG1 COPG2 COPZ1 CORO1A CORO1B CORO1C CORO7 COTL1 CRB3 CRELD1 CRELD2 CRIM1 CRIPT CROCC CSE1L CSPP1 CSRP1 CTNNA1 CTNNA2 CTNNB1 CTNND1 CTTN CTTNBP2NL CYFIP1 CYSRT1 DAB2IP DAG1 DBN1 DBNL DCTN1 DCTN2 DCTN3 DCTN4 DLG5 DLGAP4 DLGAP5 DMAC1 DMD DNAH5 DNAH9 DNM1 DNM1L DNM2 DNM3 DNMBP DRAP1 DSC2 DSG2 DSN1 DSP DST DSTN DTNB DYNC1H1 DYNC1I2 DYNC1LI2 DYNLT1 EHBP1 EHBP1L1 EHD1 EHD2 EHD4 ELMO2 ELMO3 EMC1 EMC10 EMC2 EMC3 EMC4 EMC6 EMC7 EMC8 EMD EML4 ENAH EPB41 EPB41L1 EPB41L2 EPB41L3 EPB41L4B EPB41L5 EPCAM EPDR1 EPPK1 EPS8L1 EPS8L2 EPS8L3 ERGIC1 ERGIC3 ERLEC1 ERLIN1 ERLIN2 ERP29 ERP44 ESAM ESPL1 EVPL EZR FARP1 FARP2 FAT1 FAT3 FBL FBLL1 FERMT1 FHDC1 FHOD1 FIS1 FLG FLII FLNA FLNB FLOT1 FLOT2 FMN1 FMN2 FMNL2 FNBP1L FNBP4 FNDC1 FNDC3A FNDC3B FRAS1 FRY FSCN1 FSIP2 GAN GBF1 GCC2 GDAP1 GDAP2 GEMIN4 GEMIN5 GET4 GGA1 GGA2 GIPC1 GJB3 GLG1 GLOD4 GMCL1 GMIP GOLGA2 GOLGA3 GOLGA4 GOLGA5 GOLGA7 GOLGB1 GOLIM4 GOLM1 GOLPH3 GOPC GORASP2 GOSR1 GOSR2 GPAA1 GPALPP1 GPC1 GPC4 GPHN GRIPAP1 GSN HAUS1 HAUS6 HAUS8 HCFC1 HIP1 HIRIP3 HJURP HLA-A HLA-B HLA-C HLA-DQB1 HLA-E HLA-F HM13 HMG20A HMGA2 HMGN5 HOMER1 HOMER3 HOOK1 HOOK2 HOOK3 HP1BP3 HRG HRNR HSPG2 HTT HYDIN IBA57 ICA1 ICAM1 ICAM5 IMMT INF2 INTS14 IQGAP1 IQSEC1 IRAG2 ISCU ITFG1 ITGA2 ITGA3 ITGA5 ITGA6 ITGAV ITGB1 ITGB2 ITGB3 ITGB4 ITGB5 ITGB6 ITGB7 ITM2C ITPRID2 ITSN2 IVNS1ABP JAKMIP3 JPH1 JPT1 JSRP1 JUP KANK1 KATNAL2 KBTBD11 KBTBD2 KBTBD3 KEAP1 KIFBP KIRREL1 KLHDC4 KLHL41 KLHL42 KLHL7 KLHL9 KNSTRN KNTC1 KRIT1 KRT1 KRT10 KRT13 KRT14 KRT15 KRT16 KRT18 KRT19 KRT2 KRT34 KRT35 KRT36 KRT38 KRT4 KRT5 KRT6A KRT6C KRT77 KRT8 KRT80 KRT9 KRTCAP2 KRTCAP3 LAD1 LAMA5 LAMB1 LAMB3 LAMC1 LAMC2 LAMC3 LAMP1 LAMP2 LAMTOR1 LAMTOR2 LAMTOR3 LAMTOR4 LAS1L LASP1 LAT2 LEMD2 LEMD3 LGALS1 LGALS3 LGALS3BP LGALS8 LIMA1 LIMCH1 LIMD1 LIMS1 LIN7C LMAN1 LMO7 LMOD1 LOC100653049 LPP LTV1 MACF1 MACO1 MAL2 MAP1LC3A MAP1LC3B MAP1LC3B2 MAP1S MAP4 MAP7 MAP7D1 MAP7D2 MAPRE1 MAPRE2 MAPRE3 MAPT MARCKSL1 MARVELD2 MARVELD3 MAVS MBP MCU MCUR1 MDN1 MFAP1 MFF MFN1 MFN2 MGME1 MICOS10 MICU1 MICU2 MIS12 MISP MITD1 MMS19 MPC2 MPP1 MPRIP MPV17 MPV17L2 MPZL1 MPZL2 MRM1 MRRF MRTO4 MTCH1 MTCH2 MTCL1 MTERF1 MTERF3 MTERF4 MTFMT MTFP1 MTFR1L MTG1 MTIF3 MTMR10 MTMR2 MTMR6 MTO1 MTPAP MTPN MTX1 MUC13 MUL1 MVP MXRA7 MYBPC1 MYH10 MYH11 MYH14 MYH7B MYH9 MYL12A MYL12B MYL3 MYL6 MYLK MYO15A MYO18A MYO18B MYO19 MYO1B MYO1C MYO1D MYO1E MYO5A MYO5B MYO5C MYO6 MYO9B MYOF MZT2A MZT2B NCKAP1 NDC1 NDC80 NEBL NEMP1 NES NF2 NIFK NISCH NOL10 NOL11 NOL12 NOL3 NOL4L NOL6 NOL7 NOL8 NOL9 NOLC1 NOM1 NPM2 NPM3 NPTN NRM NSA2 NSL1 NUF2 NUMA1 NUP107 NUP133 NUP153 NUP155 NUP160 NUP188 NUP205 NUP210 NUP210L NUP214 NUP35 NUP37 NUP42 NUP43 NUP50 NUP54 NUP58 NUP62 NUP85 NUP93 NUSAP1 OBSCN OCLN OLFML2A PACS2 PACSIN2 PACSIN3 PAFAH1B1 PAFAH1B2 PAFAH1B3 PALLD PARD3 PARD3B PARD6B PARL PARVA PATJ PCDH1 PCDH12 PCDH7 PCDHGA5 PCDHGA7 PCLO PDLIM1 PDLIM2 PDLIM5 PDLIM7 PDS5A PDS5B PDZD11 PDZD8 PDZK1IP1 PES1 PEX11B PEX16 PEX3 PFN1 PFN2 PHC1 PHC2 PHIP PHLDA1 PHLDA2 PHLDB2 PICK1 PIP4P1 PIP4P2 PKP2 PKP3 PKP4 PLEC PLEKHA1 PLEKHA4 PLEKHA5 PLEKHA6 PLEKHA7 PLEKHD1 PLEKHF1 PLEKHF2 PLEKHG3 PLEKHH3 PLEKHM2 PLEKHN1 PLIN3 PLS1 PLS3 PLXNA1 PLXNB2 PLXND1 PNN PODXL POM121 POM121C PPFIBP1 PPFIBP2 PPHLN1 PPL PRC1 PSD2 PSD3 PSRC1 PTCD3 PXN RACGAP1 RANBP10 RB1CC1 RBFA RDX RFTN1 RMDN1 RMDN2 RMDN3 RPF2 RRS1 RTN1 RTN3 RTN4 RTN4R RTTN RUFY4 SAC3D1 SACM1L SAMM50 SAPCD2 SCIN SCO2 SCRIB SDAD1 SDC1 SDC4 SDCBP SEC62 SEH1L SELENOS SEMA4B SEMA4C SEMA4D SERINC1 SERINC5 SGO1 SGO2 SHROOM3 SHTN1 SIPA1L1 SIPA1L2 SIPA1L3 SKA1 SKA2 SKA3 SKIC8 SLAIN2 SLAMF7 SLMAP SMARCA5 SMARCAL1 SMDT1 SMIM12 SMIM20 SMIM8 SMTN SNAP23 SNAP29 SNAP47 SNAPIN SNTB1 SNTB2 SNX1 SNX2 SORBS1 SORBS2 SORBS3 SPAG5 SPAG7 SPAG9 SPAST SPECC1 SPECC1L SPEG SPTAN1 SPTB SPTBN1 SPTBN2 SPTBN5 SRGAP2 SRGAP3 STIM1 STING1 STMN1 STMN2 STOM STRIP1 SUCO SUGT1 SUN1 SUN2 SURF1 SURF2 SURF4 SURF6 SVIL SWAP70 SYBU SYCE1L SYNE1 SYNE2 SYPL1 TACC1 TACC2 TACC3 TAGLN2 TAPBPL TAPT1 TBCA TBCB TBCC TBCD TBCE TECPR1 TENM3 TGOLN2 THBS1 TJP1 TJP2 TJP3 TLN1 TLN2 TM7SF2 TM9SF1 TM9SF2 TM9SF3 TM9SF4 TMBIM1 TMCC1 TMCC3 TMCO1 TMCO6 TMEM102 TMEM106B TMEM11 TMEM115 TMEM120A TMEM120B TMEM126A TMEM126B TMEM128 TMEM132A TMEM134 TMEM135 TMEM14C TMEM160 TMEM161B TMEM165 TMEM167A TMEM177 TMEM179B TMEM192 TMEM201 TMEM205 TMEM209 TMEM214 TMEM222 TMEM223 TMEM230 TMEM237 TMEM245 TMEM254 TMEM256 TMEM258 TMEM259 TMEM260 TMEM33 TMEM38B TMEM39B TMEM41A TMEM41B TMEM43 TMEM51 TMEM62 TMEM63A TMEM65 TMEM69 TMEM70 TMEM87A TMEM87B TMEM97 TMOD3 TMSB10 TMSB4X TMTC3 TNNC1 TNS3 TOR1A TOR1AIP1 TOR1AIP2 TPM1 TPM2 TPM3 TPM4 TPR TPX2 TRIOBP TTN TUBA1C TUBA4A TUBA4B TUBB TUBB2B TUBB3 TUBB4B TUBB6 TUBB8 TUBG1 TUBG2 TUBGCP2 TUBGCP3 TUBGCP4 TVP23B TVP23C TWF1 TWF2 UQCC5 URB1 URB2 UTP18 UTP20 UTP3 UTP6 UTRN VASP VCL VEZT VIL1 VMA12 VPS51 VWA5B1 VWA8 WASF2 WDR1 WDR11 WDR12 WDR13 WDR18 WDR20 WDR24 WDR25 WDR3 WDR33 WDR36 WDR37 WDR41 WDR43 WDR44 WDR45B WDR48 WDR5 WDR55 WDR59 WDR6 WDR70 WDR74 WDR75 WDR76 WDR77 WDR82 WDR83 WDR87 WDR89 WDR91 WIPF2 XIRP2 YIF1A YIF1B YIPF3 YIPF4 YIPF5 YIPF6 ZW10 ZWINT ZYX

Column: mmc2.xlsx-PTM_lipoglycoprotein-Table_S1_Mass-spectrometry_proteome_related_to_Figure_3
Caption: (Figure S4A). The CMX proteome was grouped based on the biological function of proteins (**Table S1**)  Table S1. Mass-spec proteome category, related to Figure 3
Genes (111): A1BG AASDHPPT AGRN AHSG ALG1 ALG10 ALG10B ALG13 ALG2 ALG5 ALG6 ALG9 ATXN10 B3GNT3 B4GALT5 B4GALT6 BROX BTN2A1 C1GALT1 C1GALT1C1 CHPF2 CHST3 COLGALT1 CRTAP DCD DDOST DOLPP1 DPM1 DPM3 DPY19L1 DPY19L3 EXT2 FDFT1 FDPS FNTA FNTB FUCA2 FUT4 FUT8 GALNT12 GALNT5 GALNT6 GALNT7 GBE1 GNS GPA33 ICMT MAN1A1 MAN1A2 MAN1B1 MAN2A1 MAN2A2 MAN2B1 MGAT1 MGAT2 MGAT4A MGAT5 MGAT5B MIF MLEC MOGS MPDU1 MPP7 NGLY1 NMT1 OGT OSGEP OSTC PAG1 PALS1 PBDC1 PCMT1 PCYOX1 PIGA PIGG PIGK PIGO PIGQ PIGS PIGT PIGU PITPNB PLOD1 PLOD2 PLOD3 PLP2 POFUT1 POGLUT1 POGLUT3 POMGNT1 POMGNT2 POMK PORCN PPT1 PSAP PTAR1 RABGGTA RABGGTB RFT1 SBSPON SDC3 SDF2 SDF2L1 SPTLC1 ST6GALNAC2 STT3A STT3B TAPBP TSKU UGGT1 UXS1

Column: mmc2.xlsx-Protein_syntheis_maturation-Unnamed_2
Caption: (Figure S4A). The CMX proteome was grouped based on the biological function of proteins (**Table S1**)  Table S1. Mass-spec proteome category, related to Figure 3
Genes (192): AARS1 AARS2 AHSA1 AIMP1 AIMP2 CARS1 CARS2 CCT6A DARS1 DARS2 DENR DNAJA2 DNAJA3 DNAJB1 DNAJB11 DNAJB12 DNAJB14 DNAJB4 DNAJB6 DNAJC1 DNAJC10 DNAJC11 DNAJC13 DNAJC15 DNAJC17 DNAJC19 DNAJC2 DNAJC21 DNAJC3 DNAJC30 DNAJC4 DNAJC5 DNAJC7 DNAJC8 DNAJC9 DTD1 EARS2 EEF1A1 EEF1B2 EEF1D EEF1E1 EEF1G EEF2 EEFSEC EIF1 EIF1AD EIF1AX EIF2A EIF2AK2 EIF2AK3 EIF2AK4 EIF2B1 EIF2B2 EIF2B3 EIF2B4 EIF2B5 EIF2D EIF2S1 EIF2S2 EIF2S3 EIF3A EIF3B EIF3C EIF3D EIF3E EIF3F EIF3G EIF3H EIF3I EIF3J EIF3K EIF3L EIF3M EIF4A1 EIF4A2 EIF4A3 EIF4B EIF4E EIF4E2 EIF4G1 EIF4G2 EIF4G3 EIF4H EIF5 EIF5A EIF5B EIF6 EPRS1 ETF1 FARSA FARSB FKBP11 FKBP15 FKBP1A FKBP2 FKBP3 FKBP4 FKBP5 FKBP8 FKBP9 GATB GFM1 GFM2 HARS1 HARS2 HSP90AA1 HSP90AB1 HSP90B1 HSPA13 HSPA14 HSPA1A HSPA1B HSPA1L HSPA2 HSPA4 HSPA4L HSPA5 HSPA6 HSPA8 HSPA9 HSPB1 HSPBP1 HSPD1 HSPE1 HSPH1 IARS1 IARS2 IFT25 ITIH2 KARS1 LARS1 LARS2 MTIF2 MTOR NACA NACA2 NARS1 NGDN NPRL3 PET100 PFDN1 PFDN2 PFDN5 PFDN6 PIN1 PIN4 PPIA PPIB PPID PTRH1 PTRH2 PTRHD1 QRSL1 RARS1 RARS2 RICTOR RMND1 RMND5A RPTOR SGTA SIL1 SPCS1 SPCS2 SPCS3 SPPL2B SRP14 SRP19 SRP54 SRP68 SRP72 SRP9 SRPRB STIP1 TACO1 TARS1 TARS2 TCP1 TMA16 TMA7 TSFM TTC1 TTC3 TTC4 TUFM TXN TXNRD1 VARS1 VARS2 WARS1 WARS2 YARS1 YARS2

Column: mmc2.xlsx-Enzymes_Reg_Inhs_Transferases-Table_S1_Mass-spectrometry_proteome_related_to_Figure_3
Caption: (Figure S4A). The CMX proteome was grouped based on the biological function of proteins (**Table S1**)  Table S1. Mass-spec proteome category, related to Figure 3
Genes (1143): AACS AASS ABAT ABHD10 ABHD11 ABHD12 ABHD13 ABHD14B ABHD16A ACAA1 ACAA2 ACACA ACACB ACAD8 ACAD9 ACADM ACADS ACADSB ACADVL ACAT1 ACAT2 ACBD3 ACBD5 ACBD6 ACBD7 ACLY ACO1 ACO2 ACOT13 ACOT2 ACOT7 ACOT8 ACOT9 ACOX1 ACSF2 ACSF3 ACSL1 ACSL3 ACSL4 ACSL5 ACSL6 ACSS2 ACY1 ADAM10 ADAM15 ADAM17 ADAM9 ADAR ADARB1 ADCY3 ADCY7 ADH5 ADI1 ADO ADPGK ADPRS ADSL ADSS2 AFG3L2 AGK AGL AGMAT AGPAT3 AGPAT5 AGPS AGR2 AGTPBP1 AHCY AHCYL1 AHCYL2 AK3 AK6 AK9 AKR1A1 AKR1E2 AKR7A2 ALAS1 ALDH16A1 ALDH18A1 ALDH1B1 ALDH1L1 ALDH1L2 ALDH2 ALDH3A1 ALDH3A2 ALDH3B1 ALDH4A1 ALDH5A1 ALDH6A1 ALDH7A1 ALDH9A1 ALDOA ALDOC ALKBH5 ALKBH6 AMPD2 AMZ2 APEH APEX1 APEX2 APMAP APRT ARG2 ARSD ASAH1 ASL ASMTL ASNS ASPH ASS1 ATE1 ATIC ATP5IF1 ATPAF1 AURKAIP1 AURKB AZIN2 B3GAT3 B4GALT1 BCAT2 BCKDHA BCKDHB BCKDK BCS1L BDH1 BDH2 BLM BLMH BLVRA BLVRB BPNT1 BPNT2 CA2 CA9 CAD CAPN1 CAPN2 CAPNS1 CARM1 CASP10 CASP3 CASP4 CASP6 CASP7 CASP8 CASP9 CAST CAT CAVIN1 CBR1 CBR3 CDIPT CDO1 CDS2 CEPT1 CERS2 CERS5 CERS6 CHDH CHID1 CHST3 CKMT1A CLYBL CMAS CMBL CMPK1 CNDP2 CNOT12 CNP COA1 COA3 COA6 COA7 COASY COMT COMTD1 COQ3 COQ9 COX11 COX15 COX17 COX19 COX20 COX4I1 COX5A COX5B COX6B1 COX6C COX7A2 COX7A2L COX7B COX7C COXFA4 CPA5 CPD CPOX CPT1A CPT2 CPVL CRAT CRLS1 CRYZ CRYZL1 CS CTH CTPS1 CTSA CTSB CTSC CTSD CTSH CTSL CTU2 CYB561D2 CYB5B CYB5R1 CYB5R3 CYBRD1 CYP20A1 DAGLB DBT DCAKD DCPH1 DCPS DCTD DCXR DDAH1 DDAH2 DDHD1 DDHD2 DDT DECR1 DECR2 DEGS1 DERA DERL1 DERL2 DGAT1 DGKE DHCR24 DHCR7 DHFR DHODH DHPS DHRS1 DHRS13 DHRS7 DHRS7B DHRSX DICER1 DIMT1 DIP2A DIP2B DIP2C DIS3 DIS3L DIS3L2 DLAT DLD DLST DMAC2 DNMT1 DNMT3A DNPEP DNPH1 DNTTIP1 DNTTIP2 DOT1L DPEP1 DPP3 DPP4 DPP7 DPP9 DPYS DPYSL2 DPYSL3 DUS3L EBP ECE1 ECE2 ECH1 ECHDC1 ECHS1 ECI1 ECI2 EEPD1 EGLN1 EHHADH EHMT1 EHMT2 ELAC2 ELOVL1 ELOVL6 ELOVL7 ELP2 ELP3 ELP4 EME1 EMG1 ENDOD1 ENGASE ENO1 ENO2 ENO3 ENOPH1 EPHX1 ERAP2 ERI3 ERO1A ERO1B ESCO1 ESCO2 ESD EXD2 EXO1 EXOG FA2H FADS1 FAH FAHD1 FAHD2A FAR1 FAR2 FASN FDFT1 FDPS FEN1 FH FITM2 FLAD1 FN3K FN3KRP FOXRED1 FTO FTSJ1 FTSJ3 FURIN G6PD GAA GAL3ST2 GALE GALK1 GALK2 GALM GALNT1 GALNT2 GALNT3 GAMT GANAB GAPDH GART GBA1 GCAT GCDH GCHFR GCLC GCLM GDPD3 GEN1 GFPT1 GFPT2 GGCT GGCX GGH GGT6 GHDC GK GLA GLB1 GLB1L2 GLCE GLO1 GLRX3 GLRX5 GLS GLT8D1 GLUD1 GLUL GLYR1 GMDS GMPPA GMPPB GMPR GNE GNPAT GNPDA1 GNPDA2 GNPNAT1 GOT1 GOT2 GPAM GPD1L GPD2 GPI GPT2 GPX1 GPX8 GRHPR GSDMD GSK3A GSK3B GSR GSS GSTK1 GSTM3 GSTO1 GSTP1 GSTT2 GSTT2B GSTZ1 GUK1 GYG1 GYS1 H6PD HACD1 HACD2 HACD3 HACL1 HACL2 HADH HADHA HADHB HAGH HASPIN HAT1 HCCS HDAC1 HDAC2 HDAC3 HDAC4 HDAC6 HDAC9 HELLS HELZ HELZ2 HEMK2 HEXA HEXB HIBADH HIBCH HINT2 HINT3 HK1 HK2 HLCS HMBS HMGCL HMGCR HMGCS1 HMOX1 HMOX2 HPRT1 HPSE HS2ST1 HSD17B10 HSD17B11 HSD17B12 HSD17B4 HSD17B7 HSDL2 HTRA2 HTRA4 IAH1 IDE IDH1 IDH2 IDH3A IDH3B IDH3G IDI1 IMPA1 IMPDH1 IMPDH2 ISOC1 ISOC2 ITPKC IVD KAT2A KAT5 KAT6A KAT6B KAT7 KAT8 KDM1A KDM1B KDM2A KDM2B KDM3A KDM3B KDM4B KDM4C KDM5A KDM6B KMT2A KMT2B KMT2C KMT2D KMT2E KMT5B KYAT3 LACTB LACTB2 LANCL1 LANCL2 LAP3 LCLAT1 LCMT2 LDHA LDHB LGMN LHPP LIPE LMF2 LNPEP LONP1 LONP2 LPCAT1 LPCAT2 LPCAT3 LPCAT4 LPGAT1 LPIN1 LSS LTA4H LYPLA1 LYPLA2 LYPLAL1 MALT1 MAOB MARS2 MAT1A MAT2A MAT2B MBD4 MBIP MBLAC2 MBOAT2 MBOAT7 MCAT MCCC1 MCCC2 MDH1 MDH2 ME1 ME2 MEPCE METAP1 METAP2 METTL1 METTL13 METTL14 METTL15 METTL16 METTL17 METTL18 METTL3 MGMT MGST1 MGST2 MGST3 MICAL1 MICAL2 MICAL3 MINPP1 MIPEP MLYCD MMEL1 MMP15 MMUT MOCOS MPI MPST MRM2 MRM3 MSMO1 MSRA MSRB2 MT-ATP6 MT-ATP8 MT-CO1 MT-CO2 MT-CO3 MT-ND1 MT-ND4 MT-ND5 MT-ND6 MTAP MTHFD1 MTHFD1L MTHFD2 MTHFSD MTR MUS81 MVD MVK NAA10 NAA15 NAA16 NAA25 NAA30 NAA35 NAA40 NAA50 NADK2 NADSYN1 NAGA NAGK NAGLU NAMPT NANS NAPRT NAT10 NAT14 NCEH1 NDUFA10 NDUFA11 NDUFA12 NDUFA13 NDUFA2 NDUFA3 NDUFA5 NDUFA6 NDUFA7 NDUFA8 NDUFA9 NDUFAF1 NDUFAF2 NDUFAF3 NDUFAF4 NDUFAF7 NDUFB1 NDUFB10 NDUFB11 NDUFB3 NDUFB4 NDUFB5 NDUFB6 NDUFB7 NDUFB8 NDUFB9 NDUFC2 NDUFS1 NDUFS2 NDUFS3 NDUFS4 NDUFS5 NDUFS6 NDUFS7 NDUFS8 NDUFV1 NDUFV2 NDUFV3 NEIL2 NFS1 NIT2 NLN NME1-NME2 NME6 NME7 NNT NOSIP NPEPPS NQO1 NQO2 NRDC NSDHL NSF NSMCE1 NSMCE2 NSMCE4A NSUN2 NSUN4 NSUN5 NT5C NT5C3A NT5DC1 NTHL1 NTMT1 NUBP1 NUBP2 NUBPL NUDT15 NUDT16 NUDT16L1 NUDT19 NUDT2 NUDT21 NUDT4 NUDT4B NUDT5 NUDT9 OARD1 OAS3 OAT OAZ1 OGDH OGDHL OGFOD1 OGFOD3 OLA1 OMA1 OPLAH ORMDL1 ORMDL2 ORMDL3 OXA1L OXCT1 OXSM P3H1 P3H3 P3H4 P4HA1 P4HA2 P4HB P4HTM PAICS PAN3 PANK2 PANK4 PAPOLA PAPOLG PAPSS1 PARG PARN PARP1 PARP10 PARP12 PARP14 PARP9 PC PCBD1 PCCA PCCB PCIF1 PCK2 PCYT1A PCYT2 PDE12 PDE3B PDE4DIP PDE8A PDF PDHA1 PDHB PDHX PDIA3 PDIA4 PDIA5 PDIA6 PDP1 PDP2 PDPR PDXDC1 PDXK PECR PEPD PFAS PFKFB2 PFKFB3 PFKFB4 PFKL PFKM PFKP PGAM1 PGD PGK1 PGLS PGM1 PGM2 PGM3 PGP PGS1 PHGDH PHPT1 PI4K2A PI4K2B PIK3AP1 PIK3R4 PINX1 PIP4K2B PIP4K2C PIP5K1A PISD PITHD1 PITRM1 PKM PLA2G4A PLA2R1 PLAA PLAU PLBD2 PLCB2 PLCB3 PLCB4 PLCD1 PLCD3 PLCG1 PLCG2 PLCH1 PLCXD2 PLD2 PLD3 PLD6 PLG PLPPR4 PLSCR1 PLSCR3 PLSCR5 PM20D2 PMM2 PMPCA PMPCB PMVK PNKP PNP PNPLA2 PNPLA6 PNPLA8 PNPO PNPT1 POLA1 POLA2 POLB POLD1 POLD2 POLD3 POLDIP2 POLDIP3 POLE POLE3 POLE4 POLG POLR1A POLR1B POLR1C POLR1D POLR1E POLR2A POLR2B POLR2C POLR2D POLR2E POLR2G POLR2H POLR2I POLR2J POLR2J3 POLR2L POLR2M POLR3A POLR3E POLR3F POLR3H POLRMT PON2 POP1 POP4 POP5 POP7 POR PPA1 PPA2 PPAT PPCS PPIE PPIF PPIG PPIH PPIL1 PPIL2 PPIL3 PPIL4 PPIP5K2 PPWD1 PRCP PRDX1 PRDX2 PRDX3 PRDX4 PRDX5 PRDX6 PREP PRIM1 PRIM2 PRIMPOL PRMT1 PRMT3 PRMT5 PRPS1 PRPS2 PRPSAP1 PRPSAP2 PRSS23 PRSS8 PSAT1 PTDSS1 PTDSS2 PTER PTGES PTGES2 PTGES3 PTGR1 PTGR2 PTGR3 PUS1 PUS10 PUS7 PYCR1 PYCR2 PYCR3 PYGB QDPR QPCTL QPRT QSOX1 QSOX2 QTRT1 QTRT2 RAD1 RCL1 RDH11 RDH13 RECQL RETSAT REV1 REXO1 REXO4 RHBDD1 RHBDD2 RHBDF1 RIDA RNASEH1 RNASEH2A RNASEH2B RNASEH2C RNASET2 RNGTT RNH1 RNMT RNPEP RPAP1 RPAP2 RPAP3 RPE RPIA RPP14 RPP25L RPP30 RPP38 RPP40 RPUSD2 RPUSD3 RPUSD4 RRM1 RRM2 RRM2B RSBN1 RSBN1L RTCA RTCB SAMHD1 SC5D SCCPDH SCD SCD5 SCLY SCO1 SCP2 SDHA SDHAF4 SDHB SDHC SDHD SELENBP1 SELENOI SELENOT SEPHS1 SERPINA1 SERPINB1 SERPINB6 SERPINB8 SERPINB9 SERPINH1 SGMS2 SGPL1 SGPP1 SGPP2 SHMT1 SHMT2 SIAE SLFN14 SMG1 SMPD4 SMPDL3B SMS SOAT1 SOD1 SOD2 SORD SPINT1 SPINT2 SPR SQOR SRD5A3 SRM ST3GAL2 STAMBP STAMBPL1 STEAP2 STEAP3 SUCLA2 SUCLG1 SUCLG2 SULF1 SULT2B1 SUMF2 SUOX SUPV3L1 TAF15 TAF1C TAF3 TAF5L TAF6L TAF8 TAF9B TALDO1 TAOK1 TAOK2 TATDN1 TATDN2 TBK1 TDP1 TDP2 TECR TEP1 TET2 TGS1 THAP4 THEM6 THNSL1 THOP1 THTPA TIMM10 TIMM13 TIMM17A TIMM17B TIMM21 TIMM22 TIMM44 TIMM50 TIMM8B TIMM9 TIMMDC1 TIMP2 TK1 TKFC TKT TKTL2 TMT1A TMT1B TMX1 TMX2 TMX3 TMX4 TOMM20 TOMM22 TOMM34 TOMM40 TOMM5 TOMM7 TOMM70 TOP3B TOPBP1 TOPORS TPH1 TPI1 TPP1 TPP2 TRAM1 TREX1 TRMT1 TRMT10C TRMT112 TRMT1L TRMT2A TRMT5 TRMT6 TRMT61A TRMT61B TRNT1 TRUB1 TRUB2 TSEN34 TST TTLL12 TXNDC12 TXNDC15 TXNDC17 TXNDC5 TXNDC9 TXNIP TXNL1 TXNL4A TXNL4B TYMS UCK2 UEVLD UFL1 UFSP2 UGDH UGP2 UGT8 UMPS UNG UQCRB UQCRC1 UQCRC2 UQCRFS1 UQCRH UROD VCP VCPIP1 VKORC1 VKORC1L1 VMA21 WRN WRNIP1 XDH XPNPEP1 XPNPEP3 XRN1 XRN2 XXYLT1 XYLT2 YME1L1 YRDC YWHAB YWHAE YWHAG YWHAH YWHAQ YWHAZ ZMPSTE24

Column: mmc2.xlsx-Transport_traffic-Table_S1_Mass-spectrometry_proteome_related_to_Figure_3
Caption: (Figure S4A). The CMX proteome was grouped based on the biological function of proteins (**Table S1**)  Table S1. Mass-spec proteome category, related to Figure 3
Genes (705): ABCA2 ABCA3 ABCB1 ABCB10 ABCB11 ABCB7 ABCB8 ABCC1 ABCC3 ABCC4 ABCD1 ABCD3 ABCE1 ABCF1 ABCF2 ABCF3 AFP AGFG1 ALB ALYREF ANO10 AP1AR AP1B1 AP1G1 AP1G2 AP1M1 AP1M2 AP1S1 AP2A1 AP2A2 AP2B1 AP2M1 AP2S1 AP3B1 AP3D1 AP3M1 AP3S1 AP4B1 AP5S1 APOB APOD APOL2 APOO APOOL ARF3 ARF4 ARF5 ARF6 ARFGAP1 ARFGAP2 ARFGEF1 ARFGEF2 ARFIP1 ARFIP2 ARFRP1 ARL1 ARL13B ARL15 ARL2 ARL3 ARL5B ARL6IP1 ARL6IP4 ARL6IP5 ARL6IP6 ARL8A ARL8B ARRDC1 ARV1 ATOX1 ATP11A ATP11B ATP11C ATP12A ATP13A1 ATP13A2 ATP1A1 ATP1B1 ATP1B3 ATP2A1 ATP2A2 ATP2B1 ATP2B4 ATP2C1 ATP2C2 ATP4A ATP5F1A ATP5F1B ATP5F1C ATP5F1D ATP5F1E ATP5ME ATP5MF ATP5MG ATP5PB ATP5PD ATP5PF ATP5PO ATP6AP1 ATP6V0A1 ATP6V0A2 ATP6V0C ATP6V0D1 ATP6V1A ATP6V1B2 ATP6V1C1 ATP6V1D ATP6V1E1 ATP6V1G1 ATP6V1H ATP8A2 ATP8B1 ATP9A ATP9B BET1 BPIFA3 CACNA1C CACNA1D CACNA1E CALD1 CALM1 CALM2 CALM3 CALR CALU CAMK2D CAMK2G CAMLG CANX CATSPER3 CCS CCT2 CCT3 CCT4 CCT5 CCT7 CCT8 CCZ1 CCZ1B CFTR CHM CHMP1A CHMP1B CHMP2A CHMP2B CHMP3 CHMP4A CHMP4B CHMP5 CHMP6 CHMP7 CLCC1 CLCN2 CLCN3 CLIC1 CLIC4 CLNS1A CLPB CLPP CLPX CLTA CLTB CLTC COMMD1 COPA COPB1 CUTC CYB5A CYBA CYC1 CYCS CYP51A1 DENND1A DENND3 DENND4A DENND4B DENND4C DENND6A DMAC2L DMXL1 DNAAF5 DNAH11 DNAH12 DNAH14 DNAH2 DNAJA1 DRC7 DYNC1LI1 DYNLL1 DYNLL2 DYNLRB1 DZANK1 EEA1 EFR3A ERC1 ERGIC3 ERI1 ESYT1 ESYT2 ETFA ETFB ETFDH EXOC1 EXOC4 EXOC5 EXOC6 EXOC6B EXOC7 EXOC8 EXOSC1 EXOSC2 EXOSC3 EXOSC4 EXOSC5 EXOSC6 EXOSC7 EXOSC8 EXPH5 FABP5 FCHO2 FDX1 FDXR FECH FER1L5 FTH1 FTL FXN GCSH GET3 GLTP GRPEL1 GRTP1 HAX1 HDLBP HEBP1 HEBP2 HPCAL1 IER3IP1 IFT172 IFT20 INTS13 IPO11 IPO4 IPO5 IPO7 IPO8 IPO9 IST1 JAGN1 KCMF1 KCNB1 KCNH5 KCNJ11 KCNK1 KCNK12 KCNQ1 KCNS1 KCTD18 KCTD3 KCTD5 KIF11 KIF13B KIF16B KIF18A KIF18B KIF1B KIF1C KIF20A KIF20B KIF21A KIF21B KIF22 KIF23 KIF2A KIF2C KIF3B KIF4A KIF5A KIF5B KIF7 KIFC1 KLC1 KLC2 KLC4 KPNA1 KPNA2 KPNA3 KPNA4 KPNA5 KPNA6 KPNA7 KPNB1 LMAN2 LMBRD1 LMBRD2 LRRC8A LRRC8B LRRC8C LRRC8D LRRC8E LSG1 LTF MAGT1 MCOLN3 MFSD6 MFSD8 MICALL1 MICALL2 MMGT1 MON1B MON2 MRS2 MTX2 MTX3 MVB12A NAPA NAPG NAXE NBAS NECAP1 NECAP2 NEMF NHERF1 NHERF2 NMD3 NOMO1 NOMO2 NOMO3 NRBP1 NSFL1C NUCB1 NUCB2 NUP88 NUP98 NUTF2 NXF1 OPTN OSBP OSBP2 OSBPL10 OSBPL11 OSBPL2 OSBPL3 OSBPL5 OSBPL8 OSBPL9 PEBP1 PEX19 PEX2 PEX5 PHAX PITPNA PRAF2 PSKH1 PXMP2 RAB10 RAB11A RAB11B RAB11FIP1 RAB11FIP2 RAB11FIP5 RAB12 RAB13 RAB14 RAB15 RAB17 RAB18 RAB1A RAB1B RAB20 RAB21 RAB22A RAB23 RAB24 RAB25 RAB27A RAB27B RAB29 RAB2A RAB2B RAB32 RAB33B RAB35 RAB3A RAB3B RAB3C RAB3D RAB3GAP1 RAB3GAP2 RAB3IL1 RAB3IP RAB40A RAB40AL RAB43 RAB4A RAB5A RAB5B RAB6A RAB7A RAB8B RAB9A RABEP1 RABEP2 RABGAP1 RABL2A RABL2B RABL3 RABL6 RAE1 RANBP1 RANBP2 RANBP3 RANBP6 RANGAP1 RCN1 RCN2 RGPD1 RGPD2 RGPD3 RGPD5 RGPD6 RGPD8 RIC1 RILPL1 RUNDC1 S100A10 S100A11 S100A13 S100A6 SAR1A SAR1B SARNP SCAMP1 SCAMP2 SCAMP3 SCAMP4 SCFD1 SCN7A SCRN1 SCRN2 SCYL1 SCYL2 SEC11A SEC11C SEC13 SEC16A SEC22A SEC22B SEC23A SEC23B SEC23IP SEC24A SEC24B SEC24C SEC24D SEC61A1 SEC61B SEC61G SEC63 SFT2D2 SFT2D3 SFXN1 SFXN2 SFXN3 SFXN4 SGTB SLC12A2 SLC12A4 SLC12A6 SLC12A7 SLC16A1 SLC16A10 SLC16A3 SLC17A5 SLC19A1 SLC1A1 SLC1A4 SLC1A5 SLC20A1 SLC20A2 SLC25A1 SLC25A10 SLC25A11 SLC25A12 SLC25A13 SLC25A15 SLC25A16 SLC25A17 SLC25A19 SLC25A20 SLC25A22 SLC25A24 SLC25A25 SLC25A26 SLC25A29 SLC25A3 SLC25A30 SLC25A32 SLC25A35 SLC25A4 SLC25A40 SLC25A46 SLC25A5 SLC25A51 SLC25A52 SLC25A6 SLC27A2 SLC27A3 SLC27A4 SLC27A6 SLC29A1 SLC2A1 SLC2A3 SLC30A1 SLC30A5 SLC30A6 SLC30A7 SLC30A9 SLC31A1 SLC33A1 SLC35A2 SLC35A3 SLC35B1 SLC35B2 SLC35E1 SLC35E2B SLC35F2 SLC35F6 SLC35G2 SLC35H1 SLC37A4 SLC38A10 SLC38A2 SLC39A10 SLC39A14 SLC39A3 SLC39A6 SLC39A7 SLC3A2 SLC41A3 SLC43A1 SLC44A1 SLC4A1AP SLC4A2 SLC4A7 SLC5A6 SLC67A1 SLC6A6 SLC75A1 SLC7A1 SLC7A5 SLC7A6 SLC7A7 SLC9A1 SLC9A6 SLC9A7 SLC9B2 SLCO4A1 SMAP1 SNF8 SNX12 SNX16 SNX17 SNX21 SNX27 SNX3 SNX33 SNX4 SNX5 SNX6 SNX8 SNX9 SPNS1 SPNS2 SRI STARD10 STARD9 STBD1 STON2 STRN STX10 STX12 STX16 STX17 STX3 STX4 STX5 STX6 STX7 STX8 STXBP1 STXBP2 STXBP3 STXBP5 SVIP SYNGR2 SYNRG TAP1 TAP2 TBC1D1 TBC1D10B TBC1D15 TBC1D24 TBC1D30 TBC1D4 TBC1D5 TBC1D8B TBC1D9B TCAF1 TF TFRC THOC1 THOC2 THOC3 THOC5 THOC6 THOC7 TIMM23 TMED1 TMED10 TMED2 TMED3 TMED4 TMED5 TMED7 TMED9 TNPO1 TNPO2 TNPO3 TOM1 TOM1L1 TOM1L2 TPCN1 TRAPPC1 TRAPPC3 TRAPPC4 TRAPPC5 TRAPPC8 TRAPPC9 TRPC1 TRPC3 TRPC5 TRPC6 TRPM4 TRPM7 TSPO UNC119B UNC13A UNC13B UNC13C UNC13D UNC45A UNC50 UNC80 UNC93B1 UPF2 UPF3B URI1 USE1 USO1 USP6NL VAMP2 VAMP3 VAMP5 VAMP7 VAMP8 VAPA VAPB VAT1 VBP1 VDAC1 VDAC2 VDAC3 VMP1 VPS11 VPS13A VPS13B VPS13C VPS16 VPS25 VPS26A VPS26B VPS28 VPS29 VPS33A VPS33B VPS35 VPS36 VPS37B VPS39 VPS45 VPS4A VPS4B VPS52 VPS53 VPS72 VPS8 VTA1 VTI1A VTI1B XPO1 XPO4 XPO5 XPO7 YKT6
